Source: Rummagene, which extracts columns of genes from supplementary tables. Genes are given as human symbols even where the study used another organism, and not in the table's order.

Genes (589): AAAS, AAR2, ABCA3, ABCE1, ABHD12, ABT1, ACAN, ACO2, ACSS2, ACTR1A, ADAMTS10, ADAMTS17, ADAMTS3, ADAMTSL3, ADAP2, ADCY3, ADGRG6, ADORA2A, AFAP1, AFMID, AGRP, AKAP9, ALDH1L2, ALDOA, ALOX12, AMZ1, ANAPC10, ANAPC13, ANKIB1, ANKLE1, ANKRD28, ANKRD54, ANXA4, AP3D1, APLNR, APPBP2, APPL2, ARF4, ARHGAP27, ARID5B, ARL17A, ARL17B, ARL3, ARL4D, ARVCF, ASB14, ASB8, ASPHD1, ASTN2, ATAD5, ATF7, ATG13, ATP13A2, ATP5MC2, ATXN3, AVIL, B4GALNT3, BANK1, BCAS3, BCKDHB, BCL7C, BCS1L, BLK, BLTP3A, BMP4, BMP6, BMP7, BOLA1, BPNT1, BRICD5, C16orf95, C20orf173, C6orf118, CA11, CABLES1, CALCOCO1, CALML4, CAPZA1, CARNS1, CCDC171, CCDC47, CCDC85B, CCDC91, CCNL1, CD79B, CDC16, CDC42EP3, CDC42SE2, CDK4, CDK6, CDKN2C, CDO1, CEBPG, CENPO, CEP170, CEP250, CEP63, CERS4, CFAP299, CFAP65, CHCHD7, CHD6, CILP2, CIRBP, CLK3, CLN6, CNBD2, CNPPD1, COL2A1, COLEC10, COLGALT2, COLQ, COPG1, COQ5, COX6A1, CPED1, CPNE1, CRADD, CREB3L2, CRHR1, CRIM1, CRLF1, CRLF3, CROCC, CSF2, CSH1, CSH2, CSHL1, CSK, CTDSP2, CTPS1, CTSB, CUTA, CUX1, CYP17A1, CYP27A1, CYP27B1, CYP51A1, DCAF16, DCAF7, DCTN2, DDAH2, DDR1, DDX4, DDX42, DEFB134, DHX8, DIP2B, DIS3L2, DISP2, DLGAP4, DNAH12, DNAJB4, DNAJC9, DNASE2, DNM3, DNMT3A, DOC2A, DOK3, DOT1L, DPH1, DPYSL2, DRAM1, DYM, DYSF, E2F1, EBPL, ECD, EDEM2, EEF1AKMT3, EFEMP1, EFR3B, EGFR, EHD4, EIF3E, EIF6, EMP2, ENAH, ENKUR, EPB41L1, EPDR1, EPHA3, EPHB1, ERGIC2, ERGIC3, ERVW-1, ESPL1, EZH1, FAF1, FAM133B, FAM149B1, FAM167A, FAM184B, FBLN5, FBN3, FBXL5, FBXO11, FDFT1, FES, FEZ2, FGF18, FGFR3, FGFR4, FIMP1, FLI1, FLOT1, FMNL1, FNBP4, FNDC3B, FOXE3, FRS2, FRS3, FRYL, FTSJ3, FUBP1, FURIN, GAPVD1, GATAD1, GDF5, GDPD3, GGT1, GH1, GH2, GINM1, GINS1, GIPC2, GLI2, GLO1, GLS, GNA12, GNPTAB, GOLGA4, GOLGA6L4, GOLGA6L9, GOSR1, GOSR2, GRM6, GSS, GSTP1, GTF2H4, H1-10, H1-3, H2AC11, H2AC8, H2BC12, H2BC5, H3C6, H4C5, H4C8, H6PD, HABP4, HAGH, HAPLN4, HAUS4, HHIP, HK3, HLA-B, HMGA1, HMGA2, HNRNPD, HOXC6, HSPA1A, HSPA1B, HSPA1L, HTRA1, IBSP, ID4, IER3, IGFALS, IGFBP3, ILRUN, INO80E, ISG20, ISLR, ITGA11, ITGA9, ITGB8, JAZF1, KANK2, KDM2A, KIF1A, KIF1B, KLHL26, KLHL42, KY, LASP1, LCA5L, LCORL, LEMD3, LHX3, LIF, LIMD2, LIN28B, LLGL2, LRRC37A, LRRC37A2, LRRC45, LRRD1, LRRFIP2, LTBP1, LTBP2, LY6G5B, LY6G5C, MAB21L1, MAP1LC3A, MAP3K12, MAP3K3, MAP4K4, MAPK3, MAPT, MDK, MECOM, MED20, MEPCE, METRN, METTL1, MFAP2, MFHAS1, MGRN1, MIA3, MICB, MMP24, MOB2, MOV10, MPDU1, MPIG6B, MRC2, MRPL39, MRPS16, MSH5, MSH6, MSL1, MSRA, MSS51, MTMR11, MTMR9, MUCL3, MUS81, MXD3, MYO15A, MYO1F, MYOC, NBL1, NBR1, NCAPG, NCOA6, NDUFS2, NEFM, NEIL2, NEU1, NFATC3, NFS1, NMB, NPC2, NPFF, NPM1, NPPC, NPR3, NSD1, NSF, NUDT13, NUDT14, NUDT16L1, NUDT3, OCIAD1, OCIAD2, OMG, ORAI2, ORC4, OS9, OSM, OSTN, OTUD7B, P4HA2, PAIP2B, PARK7, PARM1, PAX9, PC, PCSK5, PDE12, PDLIM4, PEAK1, PEX1, PGD, PGP, PHF20, PIGC, PIGV, PILRA, PILRB, PIP4K2B, PIP4K2C, PKDCC, PLAG1, PLCD4, PLEKHH3, PLEKHM1, PMM1, POMC, PPARD, PPP4C, PRIM1, PRKG2, PRLHR, PROCR, PRPH, PRR13, PRR14, PRRC2A, PRSS21, PSMB3, PSMC3IP, PSMC5, PSMD9, PSRC1, PTCD1, PTPN1, PTPRJ, PTRHD1, PXMP4, PYCR1, QSOX2, RAB24, RAB40C, RAB5B, RAD9A, RAMP2, RAPGEF6, RASA2, RBBP8, RBM12, RBM39, RBM48, RETREG2, RHEBL1, RHOC, RND2, RNF135, RNF25, RNF40, ROMO1, RPA2, RPS26, RSPO2, RUNX1, RUNX2, RYBP, SACK1C, SCAI, SCAMP1, SCAMP2, SCAND1, SCMH1, SCUBE3, SDHB, SDR16C5, SENP3, SERP2, SERPINA1, SERPINH1, SEZ6L2, SF3A2, SF3B4, SFTA2, SH3GL3, SHBG, SLBP, SLC10A4, SLC22A4, SLC22A5, SLC23A3, SLC27A2, SLC35D2, SLC35D4, SLC35G5, SLC38A9, SLC39A8, SMAD3, SMARCD2, SMG6, SMIM29, SNAP47, SNRPC, SNX4, SOCS5, SP1, SPAG4, SPDEF, SPPL2C, SPSB1, SPTBN2, SRR, SRSF9, SSH3, STAT3, STIP1, STK36, STRADA, STX18, SUFU, SULT1A3, SUMF1, SUOX, SUPT3H, SYCP3, SYNDIG1L, TAB2, TACC3, TACO1, TAOK2, TARBP2, TBX2, TBX6, TBXT, TCP11, TEAD1, TEF, TEFM, TFDP2, TK2, TLCD3B, TLE3, TMEM106A, TMEM106B, TMEM106C, TMEM134, TMEM176A, TMEM219, TMUB2, TNFAIP2, TNFRSF11B, TNFRSF17, TNFSF13, TNPO1, TPRN, TRANK1, TRIAP1, TRIM32, TRIM4, TRIM8, TRIP11, TRIT1, TRMT5, TRPC4AP, TSEN15, TSFM, TSPAN12, TSPAN31, TSSK6, TTLL4, TXLNA, UIMC1, ULK3, UPB1, UPK3B, UQCC1, USP37, VARS2, VIL1, VTA1, VWA7, WDR73, WNT16, WNT2B, WNT3, WNT4, XRCC1, YJEFN3, YPEL3, ZAR1, ZBTB38, ZBTB41, ZCCHC24, ZFAND2B, ZMYND12, ZNF112, ZNF142, ZNF148, ZNF233, ZNF346, ZNF367, ZNF462, ZNF575, ZNF638, ZNF641, ZP3, ZSCAN2, ZSWIM8
Column: 41467_2025_67578_MOESM3_ESM.xlsx-SD13-Unnamed_1

Genes (128): ACAN, ADAMTS10, ADAMTS17, ADAMTSL3, ADCY3, ANKIB1, ARID5B, ARL4D, ATG13, BMP4, BMP6, BMP7, BOLA1, CAPZA1, CDK4, CDK6, CDKN2C, CDO1, COL2A1, COLEC10, CREB3L2, CRIM1, CSF2, CSH1, CSH2, CSHL1, CTPS1, CYP17A1, CYP27A1, CYP27B1, CYP51A1, DIS3L2, DNASE2, DNMT3A, DOT1L, DYM, E2F1, EFEMP1, EGFR, EPB41L1, EPDR1, EPHA3, ESPL1, EZH1, FBXO11, FES, FGF18, FGFR3, FGFR4, FLI1, FRS2, FUBP1, GDF5, GGT1, GH1, GH2, GLI2, GNPTAB, HAGH, IBSP, ID4, IGFALS, IGFBP3, KIF1B, LASP1, LIF, LIN28B, LTBP1, MAPK3, MAPT, MECOM, MFAP2, MGRN1, MSH5, MSL1, MTMR11, NEU1, NPM1, NPPC, NPR3, OCIAD1, PARK7, PC, PDLIM4, PHF20, PIP4K2B, PKDCC, PLAG1, PLEKHM1, POMC, PPARD, PRKG2, PRLHR, PROCR, PTPN1, PTPRJ, RAB24, RAD9A, RND2, RNF135, RSPO2, RUNX1, RUNX2, RYBP, SCMH1, SCUBE3, SERPINH1, SF3B4, SMAD3, SP1, SPTBN2, STAT3, STK36, SUFU, SUMF1, TACC3, TBX6, TLE3, TMEM106B, TNFRSF11B, TRIM8, TRIP11, UPB1, WNT4, XRCC1, YPEL3, ZFAND2B, ZNF462
Column: 41467_2025_67578_MOESM3_ESM.xlsx-SD16-Unnamed_1

Paper: PMC12827411
